Paper: PMC9718077
Gene lists read by software from the paper's tables and supplementary files (Rummagene). Names were converted to human gene symbols, whatever the organism studied; row order is not kept.

Column: mmc2.xlsx-Table_S7-Table_S8_Recovery_of_biomarker_signals_after_temperature_treatment_of_synovial_fluid_samples_n_between_1_and_3; mmc3.xlsx-Table_S8-Table_S9_Recovery_of_biomarker_signals_after_freeze-thaw_treatment_of_synovial_fluid_samples_n_between_1_and_3; mmc1.docx-2-Biomarkers; mmc1.docx-3-Biomarkers; mmc1.docx-4-Biomarkers; and 1 more
Caption: Multimedia component 2
Genes (74): ADA, ARTN, AXIN1, CCL11, CCL13, CCL19, CCL2, CCL20, CCL23, CCL25, CCL28, CCL3, CCL4, CCL7, CCL8, CD244, CD274, CD40, CD5, CD6, CD8A, CDCP1, CSF1, CST5, CX3CL1, CXCL1, CXCL10, CXCL11, CXCL5, CXCL6, CXCL9, DNER, FGF19, GDNF, HGF, IFNG, IL10, IL10RA, IL10RB, IL12B, IL13, IL17A, IL17C, IL18, IL2, IL20RA, IL2RB, IL4, IL5, IL6, IL7, KITLG, LIF, LIFR, LTA, MMP10, NGF, NRTN, NTF3, OSM, S100A12, SIRT2, SLAMF1, STAMBP, SULT1A1, TGFA, TNF, TNFRSF11B, TNFRSF9, TNFSF10, TNFSF11, TNFSF12, TNFSF14, TSLP
